Paper: PMC5469186
Gene lists read by software from the paper's tables and supplementary files (Rummagene). Names were converted to human gene symbols, whatever the organism studied; row order is not kept.

Column: 12951_2017_Article_278.nxml--Gene_symbol
Caption: apoptosis in monocytes and neutrophils by activating G protein coupled receptor (GPCR) mediated signaling [**4**]  LL-37 and indolicidin modulates immune genes and pro-apoptotic genes differentlyANAPC11CCL20DEFA3IL31RANFATC2NFATC2IPPKMYT1RB1SMAD3TGFBR1CHEK1CDKN2ATNFSF4CDC25CCDC14BGADD45BTLR1TLR3TNFAIP3CCL14BCL2L2Apaf1
Genes (21): ANAPC11 BCL2L2 CCL14 CCL20 CDC14B CDC25C CDKN2A CHEK1 DEFA3 GADD45B IL31RA NFATC2 NFATC2IP PKMYT1 RB1 SMAD3 TGFBR1 TLR1 TLR3 TNFAIP3 TNFSF4
